Paper: PMC4888743
Gene lists read by software from the paper's tables and supplementary files (Rummagene). Names were converted to human gene symbols, whatever the organism studied; row order is not kept.

Column: 12917_2016_706_MOESM2_ESM.docx-0-Gene_symbol
Genes (28): DIMT1 IL1RN ITGAM CD14 GAPDH SELL SOD2 BCL2L1 MMP8 CASP3 IL10 ACTB ITGAX CCL5 IL17A IL1B B2M TIMP1 MAPK14 HPRT1 TBP IL6ST IL18 IL15 TNF SDHA CXCL8 TLR4
